Paper: PMC9959535
Source: Rummagene, which extracts columns of genes from supplementary tables. Genes are given as human symbols even where the study used another organism, and not in the table's order.

Column: ijms-24-03191.nxml--Term
Caption: = 4.07 × 10−4, correlated with (133 genes), was significantly associated with down-regulated genes (**Table 2**)  UCSC_TFBS enrichment analysis showed TFs that bind to the subsets of the genes by the protein interactions option of the functional annotation tool of 260 down-regulated overlapping genes in PCaMYCMAXPAX4PAX5USFNRSFHEN1P300MAZRAP4NMYC
Genes (6): PAX4, PATZ1, MYCN, REST, REPIN1, PAX5
